Paper: PMC11083045
Gene lists read by software from the paper's tables and supplementary files (Rummagene). Names were converted to human gene symbols, whatever the organism studied; row order is not kept.

Column: foods-13-01360.nxml-Table_4-Gene_Name
Genes (26): CZIB, PIR, SUCLG1, STRAP, NAP1L4, MOB4, AKR1B1, QDPR, PPP1CC, VCPKMT, ANKRD2, TXNDC17, AIMP1, PA2G4, PRMT5, HIBCH, MPI, PEPD, DPP3, CMPK1, MAPK1, ALDH5A1, ELOC, PREP, LHPP, SGTA
